Paper: PMC10053384
Source: Rummagene, which extracts columns of genes from supplementary tables. Genes are given as human symbols even where the study used another organism, and not in the table's order.

Column: medicina-59-00511.nxml--lncRNA
Caption: 1 (LAMB1) and RAB11 family-interacting protein 2 (RAB11FIP2), and eight lncRNAs (Table 3 and **Table 4**)  lncRNAs in the key subnetworks sorted according to the node scores (from highest to lowest)NUS1PDP2WASLMALAT1KPNA6EFCAB14BMT2AC011503.2
Genes (6): SAMTOR, NUS1, EFCAB14, KPNA6, WASL, PDP2
